Paper: PMC10132157
Gene lists read by software from the paper's tables and supplementary files (Rummagene). Names were converted to human gene symbols, whatever the organism studied; row order is not kept.

Column: jciinsight-8-162907-s262.xlsx-Supp_Table_7-Unnamed_1
Caption: Supplemental table 7
Genes (340): ABCC11, ABCC4, ACP3, ADA, ADAM2, ADCY2, ADCYAP1R1, ADGRL3, AGRN, ANXA13, APLP1, APLP2, AQP4, ARC, ASTN2, ATP1A3, ATP1B1, ATP1B2, ATP6V0A4, ATP8B4, B3GNT3, BACE2, BCAM, BDKRB1, BMPR1B, BSG, CA12, CA14, CA9, CACNG4, CADM1, CADM4, CANT1, CD19, CD24, CD276, CD33, CD38, CD3D, CD44, CD52, CD63, CD69, CD74, CD79A, CD79B, CD80, CD83, CD84, CDC50B, CDCP1, CDH1, CDH10, CDH3, CDH6, CEACAM5, CEACAM6, CELSR1, CHRM1, CHRNA2, CHRNA3, CHRNA5, CHRNA7, CLCNKB, CLDN10, CLDN2, CLDN3, CLDN4, CLDN7, CLDN8, CLEC12A, CLTRN, CNTN1, COL17A1, CRB2, CRB3, CSMD3, CSPG5, CTSG, CUBN, CXADR, DCSTAMP, DCT, DDR1, DISP2, DISP3, DLK1, DLL3, DNER, DSG2, DUSP15, EDA, EDNRB, ELFN1, EMB, EPCAM, EPHA8, EPHB2, FAIM2, FGFR4, FLRT1, FLRT3, FLT1, FLT3, FNDC10, FOLH1, FZD2, GABRA3, GABRG3, GAP43, GGT1, GJB1, GJB2, GNAS, GOLM1, GPC3, GPM6A, GPM6B, GPNMB, GPR137B, GPR143, GPR160, GPR17, GPR35, GPR37L1, GPRC5A, GPRC5B, GRIA3, GRIA4, GRID1, GRIK4, GRIN2D, GRM8, GYPA, HAS1, HLA-DMA, HLA-DOA, HLA-DPB1, HLA-DQA1, HLA-DQA2, HLA-DQB1, HLA-DRA, HLA-DRB1, HMCN1, HMMR, HSD17B2, HTR3A, IGSF3, IL13RA2, IL21R, ILDR1, ITGA3, ITGA4, ITGAL, ITGB6, ITLN1, KCND2, KCNJ10, KCNJ16, KCNK9, KCNQ2, KCNS1, KISS1R, KIT, KLRG2, KREMEN2, L1CAM, LAG3, LAIR1, LCK, LILRB4, LINGO1, LPAR3, LRIG1, LRP2, LRRC15, LRRC55, LRRN1, LRRN2, LRRN4CL, LSAMP, LSR, LTA, LY6E, LY6K, LY75, LYPD1, LZTS1, MAL2, MAPT, MARCKS, MEGF11, MELTF, MET, MFSD12, MLC1, MMP14, MMP16, MMP24, MSLN, MUC1, MUC12, MUC13, MUC15, MUC16, MUC20, MYO10, NCAM1, NCKAP1L, NECTIN1, NETO2, NEU1, NLGN1, NLGN3, NOX1, NRCAM, NRROS, NRXN2, NTRK2, NUP210, OR51E1, OR51E2, OXGR1, P2RY8, PCDH15, PCDHB9, PCDHGC3, PCDHGC4, PDPN, PIK3AP1, PIK3CG, PLD4, PLEK2, PLP1, PLPP2, PLPPR1, PMEPA1, PODXL2, POMK, PROCR, PRSS21, PTCHD4, PTGER3, PTK7, PTPRN, PTPRN2, PTPRZ1, RAB25, RAC3, RET, RHAG, RHBG, RNF43, SCNN1A, SDC1, SDC3, SDC4, SEMA5B, SERINC2, SERPINA5, SEZ6L2, SIGLEC15, SIT1, SLAMF8, SLAMF9, SLC10A4, SLC12A2, SLC12A8, SLC15A2, SLC16A11, SLC16A4, SLC17A5, SLC18A1, SLC1A3, SLC22A16, SLC29A4, SLC2A1, SLC2A12, SLC34A2, SLC39A4, SLC39A6, SLC39A8, SLC3A1, SLC3A2, SLC44A3, SLC44A4, SLC45A2, SLC5A10, SLC6A17, SLC6A3, SLC7A5, SLC7A8, SLCO1B1, SLCO5A1, SMPDL3B, SPINT1, SPINT2, SPN, ST14, STEAP1, STEAP2, STRA6, SULF1, SYT4, SYT6, TACSTD2, TEC, TGFA, THY1, TM4SF1, TM4SF4, TM4SF5, TMEFF2, TMEM106A, TMEM132A, TMEM200C, TMEM37, TMPRSS2, TMPRSS6, TNFRSF12A, TNFRSF13B, TNFRSF17, TNFRSF9, TREM2, TRPM4, TRPM8, TSHR, TSPAN1, TSPAN10, TSPAN12, TSPAN32, TSPAN8, TTYH1, UGT8, ULBP2, UMODL1, UNC5A, UNC5B, UPK2, VTCN1

Column: jciinsight-8-162907-s262.xlsx-Supp_Table_7-Unnamed_12
Caption: Supplemental table 7
Genes (366): ABCB5, ABCC11, ABCC4, ACP3, ADA, ADAM2, ADCY2, ADCYAP1R1, ADGRL3, AGRN, ANXA13, APLP1, APLP2, AQP4, ARC, ASTN2, ATP1A3, ATP1B1, ATP1B2, ATP6V0A4, ATP8B4, B3GNT3, BACE2, BCAM, BDKRB1, BMPR1B, BSG, CA12, CA14, CA9, CACNG4, CADM1, CADM4, CANT1, CD19, CD1A, CD1B, CD1E, CD24, CD276, CD33, CD38, CD3D, CD44, CD52, CD63, CD69, CD70, CD74, CD79A, CD79B, CD80, CD83, CD84, CDC50B, CDCP1, CDH1, CDH10, CDH17, CDH3, CDH6, CEACAM5, CEACAM6, CELSR1, CHRM1, CHRNA2, CHRNA3, CHRNA5, CHRNA7, CLCA2, CLCNKB, CLDN10, CLDN16, CLDN2, CLDN3, CLDN4, CLDN7, CLDN8, CLEC12A, CLTRN, CNTN1, CNTNAP5, COL17A1, CRB1, CRB2, CRB3, CRIPTO, CSMD3, CSPG5, CTSG, CUBN, CXADR, CXCR5, DCSTAMP, DCT, DDR1, DISP2, DISP3, DLK1, DLL3, DNER, DPP6, DRD2, DSG2, DUSP15, EDA, EDNRB, ELFN1, EMB, EPCAM, EPHA8, EPHB2, FAIM2, FGFR4, FLRT1, FLRT3, FLT1, FLT3, FNDC10, FOLH1, FOLR1, FZD2, GABRA3, GABRG3, GAP43, GGT1, GJB1, GJB2, GNAS, GOLM1, GPA33, GPC3, GPM6A, GPM6B, GPNMB, GPR137B, GPR143, GPR160, GPR17, GPR35, GPR37L1, GPRC5A, GPRC5B, GRIA3, GRIA4, GRID1, GRID2, GRIK4, GRIN2D, GRM8, GYPA, HAS1, HLA-DMA, HLA-DOA, HLA-DPB1, HLA-DQA1, HLA-DQA2, HLA-DQB1, HLA-DRA, HLA-DRB1, HMCN1, HMMR, HSD17B2, HTR3A, IGLL1, IGSF3, IL13RA2, IL21R, ILDR1, INSRR, ITGA3, ITGA4, ITGAL, ITGB6, ITLN1, KCND2, KCNJ10, KCNJ16, KCNQ2, KCNS1, KISS1R, KIT, KLRG2, KREMEN2, L1CAM, LAG3, LAIR1, LCK, LILRB4, LINGO1, LPAR3, LRIG1, LRP2, LRRC15, LRRC55, LRRN1, LRRN2, LRRN4, LRRN4CL, LSAMP, LSR, LTA, LY6E, LY6K, LY75, LYPD1, LZTS1, MAL2, MAPT, MARCKS, MEGF11, MELTF, MET, MFSD12, MLC1, MMP14, MMP16, MMP24, MPL, MSLN, MUC1, MUC12, MUC13, MUC15, MUC16, MUC20, MYO10, NCAM1, NCKAP1L, NECTIN1, NETO2, NEU1, NLGN1, NLGN3, NOX1, NRCAM, NRROS, NRXN2, NTRK2, NUP210, OR51E1, OR51E2, OXGR1, P2RY12, P2RY8, PCDH15, PCDHB9, PCDHGC3, PCDHGC4, PDPN, PIK3AP1, PIK3CG, PLD4, PLEK2, PLP1, PLPP2, PLPPR1, PMEPA1, PODXL2, POMK, PROCR, PROKR1, PRSS21, PTCHD4, PTGER3, PTK7, PTPRN, PTPRN2, PTPRZ1, QRFPR, RAB25, RAC3, RET, RHAG, RHBG, RNF43, SCNN1A, SDC1, SDC3, SDC4, SEMA5B, SERINC2, SERPINA5, SEZ6L2, SIGLEC15, SIT1, SLAMF8, SLAMF9, SLC10A4, SLC12A2, SLC12A8, SLC15A2, SLC16A11, SLC16A4, SLC17A5, SLC18A1, SLC18A2, SLC1A3, SLC22A16, SLC29A4, SLC2A1, SLC2A12, SLC34A2, SLC39A4, SLC39A6, SLC39A8, SLC3A1, SLC3A2, SLC44A3, SLC44A4, SLC45A2, SLC5A10, SLC6A17, SLC6A3, SLC7A4, SLC7A5, SLC7A8, SLCO1B1, SLCO5A1, SLITRK1, SMPDL3B, SPINT1, SPINT2, SPN, SPNS3, ST14, STEAP1, STEAP2, STRA6, SULF1, SYT4, SYT6, TACSTD2, TEC, TGFA, THY1, TM4SF1, TM4SF4, TMEFF2, TMEM106A, TMEM132A, TMEM200C, TMEM37, TMPRSS2, TMPRSS6, TNFRSF12A, TNFRSF13B, TNFRSF17, TNFRSF9, TREM2, TRPM4, TRPM8, TSHR, TSPAN1, TSPAN10, TSPAN12, TSPAN32, TSPAN8, TTYH1, UGT8, ULBP2, UMODL1, UNC5A, UNC5B, UPK2, VTCN1

Column: jciinsight-8-162907-s262.xlsx-Supp_Table_7-Unnamed_22
Caption: Supplemental table 7
Genes (265): ABCC11, ABCC4, ACP3, ADA, ADAM2, ADCY2, ADGRL3, AGRN, APLP1, APLP2, AQP4, ARC, ASTN2, ATP1A3, ATP1B1, ATP1B2, ATP6V0A4, ATP8B4, B3GNT3, BACE2, BCAM, BDKRB1, BMPR1B, BSG, CA12, CA14, CA9, CACNG4, CADM1, CADM4, CANT1, CD19, CD24, CD276, CD44, CD63, CD74, CD83, CDC50B, CDCP1, CDH1, CDH10, CDH17, CDH3, CEACAM5, CEACAM6, CELSR1, CHRM1, CHRNA2, CHRNA3, CHRNA5, CHRNA7, CLCNKB, CLDN2, CLDN3, CLDN4, CLDN7, CLDN8, CLTRN, COL17A1, CRB2, CRB3, CSMD3, CSPG5, CUBN, CXADR, DCT, DDR1, DISP2, DISP3, DLL3, DNER, DPP6, DSG2, DUSP15, EDA, ELFN1, EMB, EPCAM, EPHA8, EPHB2, FAIM2, FGFR4, FLRT1, FLRT3, FNDC10, FOLH1, FZD2, GABRA3, GABRG3, GGT1, GJB1, GJB2, GNAS, GOLM1, GPC3, GPM6A, GPM6B, GPNMB, GPR137B, GPR143, GPR160, GPR35, GPR37L1, GPRC5A, GPRC5B, GRID1, GRIK4, GRIN2D, HAVCR1, HLA-DMA, HLA-DPB1, HLA-DQB1, HLA-DRA, HLA-DRB1, HMMR, HSD17B2, IGSF3, IL13RA2, ILDR1, ITGA3, ITGA4, ITGB6, KCND2, KCNJ10, KCNK9, KCNQ2, KISS1R, KIT, KLRG2, KREMEN2, L1CAM, LAG3, LCK, LINGO1, LPAR3, LRIG1, LRP2, LRRN1, LRRN2, LSAMP, LSR, LY6E, LY6K, LY75, LYPD1, LZTS1, MAL2, MAPT, MARCKS, MEGF11, MELTF, MET, MFSD12, MMP14, MMP24, MSLN, MUC1, MUC12, MUC13, MUC15, MUC16, MUC20, MYO10, NECTIN1, NETO2, NEU1, NLGN1, NLGN3, NOX1, NRCAM, NRROS, NRXN2, NTRK2, NUP210, OR51E1, OR51E2, OXGR1, PCDHB9, PCDHGC3, PCDHGC4, PIK3AP1, PLEK2, PLPP2, PLPPR1, PMEPA1, PODXL2, POMK, PROCR, PTCHD4, PTGER3, PTK7, PTPRN, PTPRN2, PTPRZ1, RAB25, RAC3, RET, RHBG, RNF43, SCNN1A, SDC1, SDC3, SDC4, SEMA5B, SERINC2, SERPINA5, SEZ6L2, SLC10A4, SLC12A2, SLC12A8, SLC15A2, SLC16A11, SLC16A4, SLC17A5, SLC1A3, SLC22A16, SLC29A4, SLC2A1, SLC2A12, SLC39A4, SLC39A6, SLC39A8, SLC3A1, SLC3A2, SLC44A3, SLC44A4, SLC45A2, SLC6A17, SLC7A5, SLC7A8, SLCO5A1, SMPDL3B, SPINT1, SPINT2, ST14, STEAP1, STEAP2, SULF1, SYT4, TACSTD2, TEC, TGFA, TM4SF1, TMEFF2, TMEM106A, TMEM132A, TMEM37, TMPRSS2, TMPRSS6, TNFRSF12A, TRPM4, TRPM8, TSPAN1, TSPAN10, TSPAN12, TSPAN8, TTYH1, UGT8, ULBP2, UMODL1, UNC5A, UNC5B, UPK2, VTCN1
